Paper: PMC9897797
Gene lists read by software from the paper's tables and supplementary files (Rummagene). Names were converted to human gene symbols, whatever the organism studied; row order is not kept.

Column: KCBT_24_2170669.nxml--Gene_Name
Caption: proteins co-immunoprecipitated with NDUFA4L2 to a greater extent in RCC4-P cells versus RCC4-KO-643 cells (**Table 1**)  NPC-associated proteins immunoprecipitating with NDUFA4L2PRKDCMYOFSSBNPEPPSG6PDRARSVCPEHD2STRAPENO1CLIC1ETFAPA2G4DARSRUVBL2PSMD5PSAT1CAPZA2PCNAMMS19PSMD11MARSLAP3LAMP1HSPA1AARPC4SARSSNX6RPL30ATP6V1 E1RPL14GLSPSMB4EIF3KRPS16PFN2AHNAK2CIAO1RPL23AFLNA
Genes (37): CLIC1, EHD2, RPL14, STRAP, PFN2, DARS1, PA2G4, MYOF, EIF3K, NPEPPS, PRKDC, CIAO1, SNX6, HSPA1A, SSB, RPL30, AHNAK2, FLNA, PSAT1, PSMB4, LAP3, ENO1, PCNA, CAPZA2, RUVBL2, RPL23A, G6PD, RARS1, VCP, LAMP1, ARPC4, MMS19, PSMD11, RPS16, ETFA, GLS, PSMD5
